Paper: PMC9099289
Source: Rummagene, which extracts columns of genes from supplementary tables. Genes are given as human symbols even where the study used another organism, and not in the table's order.

Column: Data_Sheet_1.docx-0-Gene
Caption: of 13 genes which encode metabolizing enzymes of three classes, GSTs, esterases, and CYPs (**Supplementary Table 1**)  Click here for additional data file
Genes (12): BCHE, CYP1A1, CYP1A2, CYP2C19, CYP2E1, GSTM1, GSTO1, GSTO2, GSTP1, GSTT1, PON1, PON2
